Gene lists read by software from the paper's tables and supplementary files (Rummagene). Names were converted to human gene symbols, whatever the organism studied; row order is not kept.

Genes (9): HNF1B, HOXA13, HOXA7, KLHL4, LHX1, PAX2, SHOX, WNT4, WT1
Column: ISRN.OBGYN2013-628717.nxml--Gene
Caption: short height (SHOX), may be involved in the genesis of this current syndrome [27] (**Table 1**)  Genes involved in MRKH syndrome, from “GeneCards: the human gene compendium” [52]WT1WNT4PAX2HOXA7HOXA13LHX1HNF1BKLHL4SHOX

Paper: PMC3575620
